Source: Rummagene, which extracts columns of genes from supplementary tables. Genes are given as human symbols even where the study used another organism, and not in the table's order.

Genes (21): ABCC8 APOE CDC123 CDKAL1 COBLL1 GCKR GIPR HNF1A HNF4A HTT IGF2BP2 KCNJ11 PDX1 SLC16A11 SLC30A8 TCF7L2 TGFB1 TLE4 TMCC2 WDR13 WFS1
Column: v319.xml-Table_1-Gene

Paper: PMC10841752
